Paper: PMC7571836
Gene lists read by software from the paper's tables and supplementary files (Rummagene). Names were converted to human gene symbols, whatever the organism studied; row order is not kept.

Column: CAM4-9-7488.nxml--Gene_symbol
Caption: outcomes among the five groups. Cluster 5 showed the highest methylation level (P < **2**)  Detailed information of the 16 prognostic CpG sitesLYSTRAMP1ANK2SDPRPTPRNCTSSSTEAP2USP7TNS1PCOLCE2WNT10ASLC6A12RND1TIRAPPCGF6
Genes (15): ANK2, CAVIN2, CTSS, LYST, PCGF6, PCOLCE2, PTPRN, RAMP1, RND1, SLC6A12, STEAP2, TIRAP, TNS1, USP7, WNT10A
